Gene lists read by software from the paper's tables and supplementary files (Rummagene). Names were converted to human gene symbols, whatever the organism studied; row order is not kept.

Genes (9): ATP2A2 MAP3K14 ULK1 ATG5 ATG7 BECN1 BCL2 RICTOR VEGFA
Column: OXIMED2013-378484.nxml--Target_symbol
Caption: Hsa-miR-15b or hsa-miR-374b may target anti-apoptosis- or proliferation-related genes. Hsa-miR-7e may target mitochondria-associated gene (**Table 1**)  The targets and the expression levels of microRNAsBECN1ATG5ULK1MAP3K14RICTORATG7BCL2VEGFAATP2A2

Paper: PMC3885199
